Paper: PMC12167302
Gene lists read by software from the paper's tables and supplementary files (Rummagene). Names were converted to human gene symbols, whatever the organism studied; row order is not kept.

Column: 10495_2025_Article_2086.nxml-Table_1-Category
Genes (5): CCL7, CXCL10, CXCL9, IL18, IL6
